Paper: PMC9719540
Source: Rummagene, which extracts columns of genes from supplementary tables. Genes are given as human symbols even where the study used another organism, and not in the table's order.

Column: 41598_2022_Article_24807.nxml--n
Caption: HSQC, HMBC and NOESY experiments. (The NMR data are collected in Tables 1 and **2**)  NMR assignments for the side chains of compound 14AssignmentD1D2D3D4D5D6D7D8D9D10
Genes (6): ACKR2, CENPX, DIO2, DIO3, MAB21L3, UBA7
